Source: Rummagene, which extracts columns of genes from supplementary tables. Genes are given as human symbols even where the study used another organism, and not in the table's order.

Genes (61): DRD3, SIRT2, SLC1A2, EPHX1, CHRNB4, NQO1, DHFR, CAPN1, MAPK3, TOP1, PIN1, CNR1, HDAC1, HMGCR, ACHE, PPARG, SIGMAR1, TDP2, AKR1B1, USP7, XDH, APP, SLC5A1, CFD, PDE8B, ADK, BACE1, IDH1, CASP1, TRPV1, SLC5A2, ICMT, AGTR2, BCHE, CASP3, BCL2L1, BRD1, KDM5C, KRAS, CASP8, GPR35, GLO1, HSP90AA1, FYN, BCL2, ELANE, HDAC6, ATM, NR3C1, SRC, SLC6A3, CACNA1C, CTSB, TNF, KEAP1, ACE, THRB, REN, MMP9, VCP, BRAF
Column: 41598_2025_Article_12704.nxml-Table_1-Gene_symbol

Genes (12): APP, HDAC6, HDAC1, ACE, MAPK3, TNF, SRC, ATM, HSP90AA1, REN, BCL2, NQO1
Column: 41598_2025_Article_12704.nxml-Table_2-Compound

Paper: PMC12297698
